Paper: PMC2674067
Source: Rummagene, which extracts columns of genes from supplementary tables. Genes are given as human symbols even where the study used another organism, and not in the table's order.

Column: 1471-2164-10-134-S1.xls-Ark1-Ensembl_name
Caption: EST and shotgun sequences. If a SNP segregated in at least one of the **1**  Additional file 1Gene location. Genes linked to the microsatellites on the IMpRH7000, mapped previously by linkage and physically either by RH panels, somatic-cell hybrids or by Blast analysis of the reference sequence against the pig BAC assembly. The genes are listed in chromosomal (SSC) order. Rearrangements according to the microsatellite map or BAC assembly positions are indicated in bold  Click here for file
Genes (241): WASHC2A ZNF385D RPA2 GDAP1L1 ATP5F1B SDC2 HBS1L CAV3 EXT1 CTSG UGDH CCNH IFT122 RPS13 P3H2 STAT4 RACK1 IDE CSTF1 BCAP29 EMC3 TAMM41 GAD2 INTS6 EIF4G3 NIPA2 TERF2 MAD2L2 CTSV MRPL3 OXR1 CTNNAL1 HCLS1 TSPAN12 PNKD UPB1 GBA1 C2 RBP2 SNX25 MLXIP BPIFB1 AGTR1 GNPAT CLEC7A PRKAB2 EYA3 CPNE4 NDRG3 PCMTD2 JMJD1C RAB6C ZFAND6 FIRRM SLC22A5 HMGB1 COL21A1 NTRK3 MAFB AKR1C3 MSH2 LCP2 LPL COQ5 RAD17 CCDC93 PPARG ABHD10 IDH1 ORMDL1 OSTF1 H2AC12 SI TP53INP1 ATP6V1G2 GPX7 SIRT2 ALDOB CABCOCO1 CHRM2 RYK ZHX1 IVNS1ABP TUT7 F13B LMOD3 MEF2C DERL2 HARS1 SEC61A1 CCT7 MMUT C9orf78 ATP5PB HNRNPF PRKN NFAT5 GPHN CRYAB IREB2 MCM8 KNSTRN CUEDC2 SLC35A3 BCAS2 RPS18 SP140 CA2 MYO1A ZNF644 PARK7 CAPN1 PARP1 RAB34 MTIF3 MON2 SPRYD7 CUTC NNT DES NIPSNAP3A ABCF2 RAD23B DCTN3 RALGAPB NDUFA8 INVS AUH DYNLL1 TRPC1 CAT FUBP1 PRKD1 PMF1 PTPRA SERINC3 CCDC47 GMFG SLC35F5 TTR RPUSD3 SMOC1 FN1 FGA SLC30A7 HSPA1L GLIPR1 NEK11 RAD1 FCGRT MYLIP AQP4 PCCB POGLUT1 ITIH2 COL15A1 MYPN CCT3 SLC41A1 UQCRC2 CYBRD1 MYOM2 CRYBB3 TMEM167B NDUFS2 HSPA9 FLOT1 CKMT2 STK38 VLDLR TOP2B ATP2C1 S100A6 LMNA NFYB GZMH LIN37 MITF CPE SFT2D1 GLO1 EMP1 MKKS CD3G GSTA3 FUT1 UBL5 LGALS4 TTN CFAP97 ACTG2 MBL2 HMGN4 COL12A1 SLC25A4 INTS3 RMND1 SVEP1 PROM1 MTCH1 SAR1B RPL19 GPAM MRPS31 STAR DMP1 DPH5 NCF1 UCP3 KCNS3 BTG3 AHI1 PPP2R2A ENPP1 MED21 AOAH SERPINC1 RAP1A SORT1 ARL8B COL6A3 HLA-DRA NRBP1 GZF1 PCBD1 NIP7 YWHAB NELL2 MUC13 KIN XRCC1 MYOF DENND2D PTCHD3 EPB41L4B MYOT RALY PUS7L HBEGF TPM4 ATP5PO

Column: 1471-2164-10-134-S2.xls-Ark1-Gene_name
Caption: cM with an average SNP distance of 3.94 cM, whereas the female map covered **2**  Additional file 2Data about the SNPs. The data file contains the following information on each SNP used in the study: SSC number, SNP ID, SNP assays, gene name, sex-averaged distance, female distance, male distance, number of meioses, sow minor allele frequency, number of heterozygous sires, forward and reverse primer sequences, human cytogenetic position, human accession number, physical human location, SNP-containing sequences, SNP status, accession number and name on the PorcineSNP60  Click here for file
Genes (428): NTRK3 COX7C MMRN1 PTPRA ATP5F1B CA2 RPS13 CPNE4 UBL5 PTPRC GPAM RAD23B RAD1 RAP1A SPRYD7 ATP5PB HLA-DRA TCTA GLIPR1 STAP2 MRAP RPS18 GZF1 CES3 KCNS3 USB1 POGLUT3 CABCOCO1 PPARG TUT7 EIF3M HBEGF COL12A1 SLC5A5 GNPAT MAFB ZNRF1 MYLIP RPL19 TMIGD1 PMF1 ZNF644 PDK1 H2AC12 FAIM IDE C9orf78 ZNF207 HADHA GNPDA2 EPB41L4B OSTF1 PPP2R2A TRA2B NELL2 STAR RPS3 SNX15 GSTA3 STAT4 ERICH3 CTNNAL1 P3H2 NDUFS2 BCAS2 PRODH IREB2 BTG3 ABCF2 NDUFS4 FGA RBP2 MRPL3 PTCHD3 FAM13B GPX7 IFT122 CCDC83 CACYBP ACTG2 CRYAB HERPUD1 PRKN ADH4 DHX36 RPUSD3 OMA1 IVNS1ABP TRIM29 TERF2 SEC61A1 CLEC1A WDR26 PRKD1 SP140 PLVAP LAMTOR3 CCN1 LMNA TRPC1 CWC25 TKFC LARP7 BCAP29 ZC3H11A MON2 CKMT2 PDCD6IP AKAP1 NKIRAS1 ABI1 CSTF1 LARS1 PRSS23 AKR1C3 CASP4 MYPN MUC13 TECR SMOC1 MYO1A EIF4G3 CCN5 PSMG2 MYOT OXR1 APCDD1 PMVK BRD8 RALGAPB ENPP1 HCLS1 TNIP3 GLRX2 CSDE1 MRPL16 MLXIP XIRP1 GPHN TTN MEF2C ABHD10 EPRS1 HARS1 EYA3 STARD3NL ZNF385D YIPF5 DERL2 TP53INP1 LGALS4 RAB3C CHRM2 UGDH FAM91A1 CLEC9A ATF1 HSPA1L NFKBID TMEM167B CA8 NDUFA8 NRBP1 GDAP2 NEK11 LIN37 PNKD XRCC1 WDR36 TGFBI CRYBB3 RMND1 HSPA9 DDX27 TNK2 PCMTD2 RPA2 MED21 NME7 GLO1 RASGRP3 RNASE1 NFRKB RNF25 JMJD1C DES ISCA1 PITPNM1 CPE C2 TSPAN12 CDCA7 EIF1 UQCRC2 CFDP1 IDH1 AKTIP SLC30A7 YWHAE TTC21A STAMBP NIPSNAP3A SETD9 FCGRT CAT BRD7 STEAP3 MPC1 CCT7 USP24 SNRK FLOT1 CTSV SERPINC1 PARP1 PPIE CLEC7A ALDOB COL6A3 PCBD1 RAB34 NIP7 THYN1 SVEP1 CAPN1 MALRD1 PIKFYVE FUBP1 PPHLN1 FN1 C1D MBL2 VLDLR ATP2C1 EIF2B3 HEATR5B SLC35A3 TPM4 GMFG CSRP1 CCT3 SERINC3 CCNH MRPS31 NFYB GDAP1L1 SLC23A1 ETHE1 RALB DMP1 UBL7 AUH SIRT2 AQP4 KBTBD11 PSMA7 FUT1 KNSTRN KIAA0825 RASAL2 PARK7 MTIF3 SP100 INVS PDCD2L CD1A F13B SFT2D1 SRP72 MYOM2 BPIFB1 AHI1 STAC HBS1L KCTD6 MKKS DENND2D UBE2Q2 JAML ARHGEF16 HNRNPF ARL6IP5 RPSA CEP95 SAR1B UPB1 RALY COL15A1 CFAP97 PRKAB2 CAV1 DPH5 MCM8 CNBP S100PBP LMOD3 ATP5PO ZFAND5 SEPTIN7 MLF1 PCCB GABARAPL2 CUEDC2 SI DTX3L STK38 MAD2L2 DCTN3 MYH11 AASDH ABHD6 ACAD8 NME6 POGLUT1 LPL JADE1 GPATCH8 NIPA2 YWHAB NFAT5 TOP2B SERINC5 MTCH1 C1QTNF7 DNAJC8 CEP89 TSG101 MKRN1 UCP3 WASHC2A FCHO1 SLC35F5 SDF2 ACOT7 RB1CC1 IGSF10 TASP1 CD3G GZMH TMCO6 C7 EIF3I HMGB1 NNT INTS3 FOXRED1 PRPF4 NUP155 SNRNP70 EMC3 LCP2 CUTC DNAJC9 RAD17 EMP1 RAB6C COQ5 SESTD1 SLC41A1 ARL8B PKHD1L1 AGTR1 RPGRIP1 DCUN1D4 FANCF TTR PUS7L SORT1 ATP6V1B2 CCDC47 ATP6V1G2 MYL9 GBA1 FSTL1 CPT2 NDE1 ORMDL1 FIRRM GAD2 DYNLL1 CCDC93 RYK RACK1 ITSN2 SLC25A4 RHOT1 KIN TMEM60 ELOA NCF1 ORC3 MUS81 MMUT MSH2 ILF2 GZMK PNRC2 TRAT1 XRCC5 SLC22A5 CUL1 S100A6 ZFAND6 COL21A1 PLEKHH2 CAV3 EME1 ADK CTSG CYBRD1 TAMM41 CASP6 PROM1 EXT1 CIAPIN1 ITIH2 LRRC37A3 AOAH MITF HMGN4 INTS6 VPS39 SNX25 SDC2 ZHX1 ENPP6 MYOF NDRG3
